Paper: PMC10268028
Gene lists read by software from the paper's tables and supplementary files (Rummagene). Names were converted to human gene symbols, whatever the organism studied; row order is not kept.

Column: v1.xml-Table_1-Injury_level
Genes (6): C6, C3, C2, C4A, C5, SLC25A5
